Paper: PMC11012956
Gene lists read by software from the paper's tables and supplementary files (Rummagene). Names were converted to human gene symbols, whatever the organism studied; row order is not kept.

Column: ijms-25-04087.nxml-Table_1-Cathepsins
Genes (12): CTSC, CTSG, CTSE, CTSW, CTSV, CTSL, CTSF, CTSZ, CTSS, CTSO, CTSK, CTSH
